Paper: PMC4509480
Source: Rummagene, which extracts columns of genes from supplementary tables. Genes are given as human symbols even where the study used another organism, and not in the table's order.

Column: 40246_2015_39_MOESM4_ESM.xls-GWAS_Catalogue-Unnamed_3
Genes (10): LMX1B, B4GALT1, SLC26A9, LMO4, HHIP, PRRX1, CITED2, SPPL3, IL12B, ADAMTS19

Column: 40246_2015_Article_39.pdf-3-Gene
Genes (21): CAMTA1, GNA14, CYP1B1, ABCC1, TTC28, MGST2, SLC39A11, LHFPL3, CSMD1, GSTA4, ABCA1, LAMA4, FOXO1, AURKA, NALF1, MIMS2, ABCC4, CAMK2D, CYP4B1, MYO18B, TOX2

Column: 40246_2015_Article_39.pdf-4-Unnamed_0
Genes (16): RALA, SLC38A6, FBXO32, TEAD1, KALRN, LHFPL3, SULT1E1, KCNN3, SMYD3, MOXD1, ADAMTS15, ROBO2, AURKA, BCAR1, DIP2C, PTER

Column: 40246_2015_39_MOESM2_ESM.docx-1-Gene
Genes (169): ITGA9, AGBL1, KALRN, CCDC171, ERC2, MED12L, MYO18B, CHST1, ARSB, IRF2, HECW1, TUNAR, TM9SF4, DNAI7, GLIS3, CLEC16A, CAMTA1, NALF1, LRCH3, PPFIA4, DISC1, DHX33, FAT3, RBFOX3, TNKS, YJU2B, EPHA4, FBXO8, ABCB4, RIF1, FBXO32, USH1C, FOXO1, TMC7, DCLK2, NELL1, GRM3, GABRB3, SDCBP2, PLXNA2, TLL1, SLC39A11, ERAP1, LRRC20, KDM4C, RORA, CABP1, PALM2AKAP2, ZNF554, USP49, CCSER1, MAST4, CCDC61, GSTA4, EBF2, TMOD1, CFAP58, TRAT1, SFI1, LHFPL3, GNA14, STAT4, IGF1R, DAPK1, DESI2, DIP2C, BAZ2B, PTER, CYP1B1, CREB3L2, SNX13, EMILIN2, RNF220, NKAIN3, AUTS2, NFIA, SLC38A6, DPP10, FYB2, WNT2B, VAC14, DLG2, ADAMTS15, KCNN3, PNPLA5, OPCML, CEACAM5, DIP2B, PKNOX2, CYP4B1, SLC9A9, COQ7, LHFPL6, POLR3A, FHIT, F2RL1, PTPRG, MGST2, PECR, PCARE, EPDR1, MOXD1, ADARB1, KCNJ6, UIMC1, LRP1B, ROR1, CDK14, ABCA1, IGHMBP2, PPP5C, CAMK2D, PPARGC1B, ABCC4, TOX2, TEAD1, TRANK1, SCOC, SMYD3, SEC11C, GRM8, CSMD1, CNPY1, ADGRB3, MRPL39, ZNF555, RPL9, LAMA4, SULF1, RB1CC1, KCNMA1, ANKFN1, PRKD1, MMP7, PRKCE, ROBO2, BCAR1, FGD4, FCRL5, GMIP, DBI, ABCC1, TPK1, NOX3, LRFN2, CNTN4, MCM3, TRAF3, APPL2, TMEM196, PDSS2, EPX, PPP2R2C, SPTLC3, DACT2, SULT1E1, CTNNA2, CNTNAP2, RALA, TTC28, TRIM28, CEP85L, LARGE1, SNTB1, MIMS2, SGCZ, TMEM132D, ALK, AURKA
